Paper: PMC5153588
Source: Rummagene, which extracts columns of genes from supplementary tables. Genes are given as human symbols even where the study used another organism, and not in the table's order.

Column: ijos201446x1.doc-2-Gene
Caption: Click here for additional data file
Genes (11): CHUK, SLPI, CD14, IL12B, IL12A, PRTN3, MPO, CTSG, IL6, TNF, NOD2
